Source: Rummagene, which extracts columns of genes from supplementary tables. Genes are given as human symbols even where the study used another organism, and not in the table's order.

Genes (6): CD34, MCAM, NGFR, NT5E, PECAM1, THY1
Column: fcell-02-00020.nxml--Unnamed_1
Caption: conditions that can indeed select, or simply promote, particular subpopulations of MSC-like cells (Table **1**)  Bona fide multipotent progenitor cells of bone marrow and adipose tissuesCD90CD105CD73NestinCD31CD146CD271CD34

Paper: PMC4207020
